Paper: PMC11409517
Gene lists read by software from the paper's tables and supplementary files (Rummagene). Names were converted to human gene symbols, whatever the organism studied; row order is not kept.

Column: 40364_2024_652_MOESM1_ESM.docx-0-Member
Genes (12): METTL1, METTL13, METTL14, METTL16, METTL24, METTL2A, METTL3, METTL5, METTL6, NTMT2, TMT1A, TMT1B
